Paper: PMC11657620
Gene lists read by software from the paper's tables and supplementary files (Rummagene). Names were converted to human gene symbols, whatever the organism studied; row order is not kept.

Column: mmc1.docx-3-Supplementary_table_4_OLINK_biomarker_measurements_complete_group; mmc1.docx-4-Supplementary_table_5_changes_in_OLINK_biomarker_measurements_complete_group
Genes (5): VWF DLK1 IGFBP7 IGFBP1 GDF15
